Paper: PMC12363384 (part 16 of 22)
Gene lists read by software from the paper's tables and supplementary files (Rummagene). Names were converted to human gene symbols, whatever the organism studied; row order is not kept.

Column: FSB2-39-e70951-s009.xlsx-DS5_5-Unnamed_6
Genes (2002): AAMDC, AAMP, AARS1, AARSD1, ABCE1, ABHD14B, ABI1, ABRACL, ABRAXAS2, ACAA2, ACAD11, ACADVL, ACAT1, ACAT2, ACBD3, ACE, ACLY, ACO1, ACO2, ACOX1, ACP1, ACSL6, ACSS2, ACSS3, ACTA2, ACTG1, ACTN1, ACTN4, ACTR10, ACTR1A, ACTR1B, ACTR2, ACTR3, ACY1, ADAM10, ADAMTS1, ADAMTS4, ADAR, ADD1, ADD2, ADGRL4, ADH5, ADK, ADPRS, ADRM1, ADSL, ADSS2, AEBP1, AFDN, AFG3L2, AGAP1, AGO1, AGRN, AHCY, AHCYL2, AHNAK, AHSA1, AIDA, AIF1, AIFM1, AIMP1, AIP, AK3, AKAP1, AKAP12, AKAP13, AKR1B1, AKR1B10, AKR7A2, AKT1, ALAD, ALDH16A1, ALDH18A1, ALDH1A1, ALDH1L1, ALDH2, ALDH3A2, ALDH5A1, ALDH6A1, ALDH7A1, ALDH9A1, ALDOA, ALDOC, ALPL, ALYREF, AMACR, AMPH, ANG, ANK2, ANK3, ANKFY1, ANKRD13A, ANKRD17, ANP32A, ANP32B, ANXA1, ANXA10, ANXA11, ANXA2, ANXA3, ANXA4, ANXA5, ANXA6, AOC3, AP1B1, AP1G1, AP1M2, AP2A2, AP2B1, AP3B1, AP3D1, APCS, APEH, APEX1, API5, APIP, APOA1, APOA4, APOBEC3H, APOO, APP, APPL1, APRT, ARCN1, ARF3, ARF4, ARFGAP3, ARG1, ARGLU1, ARHGAP17, ARHGAP45, ARHGDIA, ARHGDIB, ARHGEF19, ARHGEF37, ARHGEF7, ARHGEF9, ARIH1, ARL1, ARL2, ARL2BP, ARL3, ARL8A, ARMC1, ARPC1B, ARPC2, ARPC3, ARPC4, ARPC5, ARPC5L, ARPP19, ARRB1, ARSB, ASAH1, ASF1A, ASL, ASPH, ASPN, ASPSCR1, ASRGL1, ATF7IP2, ATG16L1, ATG3, ATIC, ATL3, ATP1A1, ATP2A2, ATP2B4, ATP5F1A, ATP5F1B, ATP5F1D, ATP5IF1, ATP5PF, ATP6V1A, ATP6V1D, ATP6V1F, ATP6V1G1, ATXN10, AZGP1, B3GNT6, B4GAT1, BABAM1, BAG3, BAG5, BAK1, BANF1, BAP1, BASP1, BAX, BCAM, BCAP29, BCAP31, BCAT1, BCL2L13, BCL7C, BCLAF1, BDH1, BDH2, BGN, BLMH, BLVRB, BOLA2B, BORCS5, BORCS6, BRD4, BROX, BTD, BTF3, BTF3L4, BUB3, BUD31, BZW1, C1QA, C1QBP, C1QC, C1R, C2, C3, C4A, C5, C6, C7, C8A, C8B, C9, CA1, CA2, CA8, CAB39L, CACNA2D1, CACYBP, CAD, CALD1, CALR, CAMK2B, CAND1, CANX, CAP1, CAP2, CAPG, CAPN1, CAPN2, CAPN5, CAPNS1, CAPZA1, CAPZA2, CARHSP1, CARS1, CASC3, CASK, CASP3, CASP6, CASP7, CASTOR1, CAT, CAV1, CAVIN1, CAVIN2, CAVIN3, CBFB, CBS, CBX3, CCAR1, CCAR2, CCDC110, CCDC124, CCDC22, CCDC25, CCDC43, CCDC6, CCDC93, CCL2, CCS, CCT2, CCT3, CCT4, CCT5, CCT7, CCT8, CD14, CD163, CD300LG, CD34, CD44, CD47, CD55, CD59, CD5L, CD9, CDC37, CDC42, CDC42BPB, CDH1, CDH11, CDH13, CDH17, CDH6, CDKN2AIP, CDSN, CELF2, CENPF, CENPV, CERT1, CFAP20, CFAP43, CFB, CFDP1, CFH, CFI, CFL1, CFL2, CHD4, CHERP, CHID1, CHKB, CHL1, CHMP2A, CHMP4A, CHMP4B, CIAPIN1, CIRBP, CKAP4, CKB, CLASP1, CLCC1, CLEC3B, CLIC1, CLIC4, CLIP2, CLMN, CLTB, CLTC, CMAS, CMBL, CMPK1, CMTM6, CNBP, CNDP2, CNN1, CNN2, CNN3, CNOT1, CNOT12, CNOT3, CNP, CNPY2, CNRIP1, CNST, COA3, COL12A1, COL18A1, COL5A1, COL6A1, COL6A2, COL6A3, COMMD3, COMMD4, COMMD5, COMT, COPA, COPE, COPG1, COPS2, COPS3, COPS5, COPS6, COPS7A, COPS7B, COPS8, COPZ1, COPZ2, CORO1A, CORO1B, CORO1C, COTL1, COX15, COXFA4, CP, CPNE1, CPPED1, CPSF6, CPSF7, CPT1A, CRABP1, CRBN, CREG1, CREM, CRK, CRNKL1, CROT, CRPPA, CRTC1, CRYAB, CRYBG1, CRYM, CS, CSAD, CSE1L, CSK, CSN1S1, CSN2, CSN3, CSNK2B, CSPG4, CSRP1, CSRP2, CST6, CSTB, CSTF1, CSTF2, CSTF3, CTBP1, CTNNA1, CTNNB1, CTNND1, CTSB, CTSD, CTSL, CTSS, CUL3, CUL4B, CWC15, CXADR, CXCL2, CYB5A, CYB5R3, CYBB, CYBRD1, CYCS, CYGB, CYP20A1, CYP27A1, CYRIB, CZIB, DAG1, DAP, DARS1, DAZAP1, DBI, DBNL, DCAF8, DCLK1, DCPH1, DCTN1, DCTN2, DCTN3, DCTN4, DCTN5, DCTN6, DCXR, DDAH1, DDAH2, DDB1, DDHD2, DDI2, DDX1, DDX21, DDX28, DDX31, DDX39A, DDX39B, DDX3X, DDX46, DECR1, DEK, DENND4C, DENR, DES, DFFA, DHRS11, DHRS4, DHRS7, DHX9, DIAPH1, DKC1, DKK3, DLD, DLG1, DLGAP4, DMD, DNAH8, DNAJA2, DNAJB4, DNAJB6, DNAJC7, DNAL1, DNASE2, DNM1L, DNPEP, DNPH1, DPP3, DPP7, DPP9, DPY30, DPYD, DPYSL3, DR1, DRG1, DRG2, DSC2, DSG1, DSG2, DSP, DSTN, DTD1, DUSP3, DYM, DYNC1H1, DYNC1LI2, DYNLL1, DYNLL2, DYNLRB1, DYNLT3, ECH1, ECI2, EDF1, EEF1A1, EEF1B2, EEF1D, EEF1E1, EEF1G, EEF2, EFEMP2, EFHD2, EGLN1, EHD2, EIF2A, EIF2AK2, EIF2B1, EIF2S1, EIF2S2, EIF3A, EIF3C, EIF3D, EIF3E, EIF3G, EIF3H, EIF3I, EIF3J, EIF3L, EIF4A1, EIF4A2, EIF4A3, EIF4E, EIF4E2, EIF4H, EIF5, EIF5A, EIF5B, EIF6, ELOB, ELP1, ELP3, EMC8, EMILIN1, EML1, EML2, EML3, ENAH, ENDOG, ENO1, ENOPH1, ENOSF1, ENPP1, ENPP4, ENPP5, ENPP6, ENSA, EPB41L2, EPB41L3, EPCAM, EPHB3, EPHX2, EPPK1, EPRS1, EPS15, EPS15L1, ERAP1, ERC1, ERGIC1, ERI3, ERLIN2, ERP27, ERP29, ERP44, ESD, ESYT2, ETF1, ETFA, EVL, EWSR1, EXOSC6, EXOSC7, EXOSC9, EZR, F11R, F13A1, F13B, F2, FABP3, FABP5, FABP7, FAF2, FAHD2B, FAM107B, FAM114A1, FAM162A, FAM169A, FAM174A, FAM184B, FAM3C, FAM50A, FARP1, FARSA, FARSB, FASN, FBLN2, FBLN5, FBP1, FBXO22, FCGBP, FDPS, FERMT2, FGA, FGB, FGG, FH, FHL1, FHL2, FHL3, FKBP1A, FKBP1B, FKBP3, FKBP4, FKBP5, FKBP9, FLNA, FLNB, FLNC, FLRT2, FMR1, FNBP1, FNTA, FRG1, FRY, FSCN1, FST, FTH1, FTL, FUBP1, FUBP3, FUCA1, G3BP1, G3BP2, G6PD, GAA, GABARAPL2, GABPB1, GALK1, GALK2, GALM, GANAB, GAPDH, GAPDHS, GARS1, GART, GATAD2A, GATD1, GBP1, GCLC, GDI1, GDI2, GET3, GFPT1, GFRA2, GFUS, GGA1, GGA2, GGCT, GGPS1, GIPC1, GIPC2, GIT1, GLA, GLB1, GLG1, GLIPR2, GLO1, GLOD4, GLRX, GLUD1, GLUL, GLYR1, GM2A, GMFB, GMPPA, GMPR2, GMPS, GNA11, GNAI1, GNAI2, GNAI3, GNAO1, GNAS, GNB2, GNB4, GNG10, GNG12, GNG2, GNG5, GNL1, GNMT, GNPDA1, GNPDA2, GNPNAT1, GNS, GOLGA4, GOLGA5, GOLGB1, GON7, GOSR1, GOSR2, GOT1, GP2, GPC1, GPD1L, GPI, GPS1, GPX3, GPX7, GRHPR, GRN, GRPEL1, GSDME, GSN, GSPT1, GSR, GSS, GSTA4, GSTM1, GSTM2, GSTM3, GTF2A2, GTF2F2, GUK1, GYG1, H1-1, H1-10, H1-3, H1-4, H2AZ2, H2BC21, HAGH, HARS1, HARS2, HBB, HCFC1, HCLS1, HDAC2, HDAC7, HDDC2, HDGF, HDGFL2, HDGFL3, HDHD2, HDHD3, HEBP2, HERC4, HEXIM1, HGS, HIBADH, HIBCH, HIF1AN, HIKESHI, HINT1, HINT2, HK1, HMBS, HMGB1, HMGB2, HMGCS1, HMGN1, HMGN2, HMGN5, HMOX1, HMOX2, HNMT, HNRNPA1, HNRNPA2B1, HNRNPA3, HNRNPAB, HNRNPC, HNRNPD, HNRNPDL, HNRNPF, HNRNPH1, HNRNPH3, HNRNPK, HNRNPL, HNRNPLL, HNRNPM, HNRNPU, HNRNPUL1, HNRNPUL2, HP1BP3, HPGD, HPX, HRG, HS1BP3, HSBP1, HSD17B1, HSD17B10, HSD17B4, HSDL2, HSP90AA1, HSP90AB1, HSP90B1, HSPA1B, HSPA2, HSPA4, HSPA5, HSPA6, HSPA8, HSPA9, HSPB1, HSPB6, HSPB7, HSPD1, HSPE1, HSPG2, HSPH1, HTATSF1, HYI, HYOU1, IAH1, IARS2, IDH1, IDH2, IDI1, IFIT5, IGBP1, IGFBP3, IGFBP5, IGFBP6, IGFBP7, IGL, IL18, ILK, ILKAP, IMMT, IMPDH2, IMPG2, INIP, INO80D, INPP1, IPO5, IPO7, IPO8, IPO9, IQGAP1, IRAG1, IRF2BP2, IRF2BPL, ISCU, ISOC1, IST1, ITGB4, ITIH1, ITPKA, ITPKB, IWS1, JCHAIN, JPT2, JUP, KARS1, KCTD12, KDM1A, KGD4, KHDRBS1, KHK, KIAA1217, KIAA1958, KIF13B, KIF5B, KLC1, KLK1, KPNA3, KPNA4, KPNA6, KPNB1, KRIT1, KRT1, KRT14, KRT17, KRT18, KRT19, KRT2, KRT3, KRT36, KRT5, KRT6A, KRT7, KRT73, KRT74, KRT75, KRT83, KTN1, KYAT1, L3HYPDH, LAMA2, LAMA5, LAMB2, LAMC1, LAMP1, LAMP2, LAMTOR1, LAMTOR3, LAMTOR4, LAMTOR5, LANCL2, LAP3, LARP7, LARS1, LASP1, LCMT1, LCP1, LDHA, LDHB, LEMD2, LETM1, LGALS1, LGALS3, LGMN, LIMA1, LIMS1, LIMS2, LIN7C, LLGL1, LMAN1, LMAN2, LMCD1, LMNA, LMNB1, LMNB2, LONP1, LPP, LRBA, LRG1, LRIG3, LRP1, LRP2, LRPAP1, LRPPRC, LRRC47, LRRC57, LRRC59, LRRC69, LRRFIP1, LRRFIP2, LSAMP, LSM14A, LSM3, LSM7, LSM8, LSP1, LTA4H, LTBP4, LUC7L, LUC7L2, LUC7L3, LUM, LXN, LY6G6C, LYZ, MACROH2A1, MACROH2A2, MAD1L1, MAGED2, MAGOHB, MAN2C1, MAP1A, MAP1B, MAP1LC3A, MAP1LC3B, MAP1S, MAP2, MAP2K1, MAP2K2, MAP3K20, MAP4, MAP7, MAPDA, MAPK1, MAPK3, MAPK9, MAPRE1, MARCKS, MARCKSL1, MAT2A, MAT2B, MATR3, MBLAC1, MBNL1, MCM2, MCU, MDH1, MDH2, MDK, ME1, MECP2, MEF2D, MEMO1, MEPCE, METAP1, METAP2, MFAP1, MGAM2, MGST3, MIA2, MIA3, MID1, MIEN1, MINDY1, MIX23, MMP2, MMRN2, MMS19, MOB1A, MOB4, MPI, MPPED2, MRC2, MRI1, MRPL12, MRPS18A, MSH2, MSI2, MSN, MSRA, MSRB1, MSRB3, MT-CO2, MTA2, MTAP, MTARC2, MTDH, MTHFD1, MTHFS, MTPN, MUSTN1, MVD, MVP, MXRA7, MXRA8, MYBBP1A, MYCBP, MYDGF, MYH10, MYH11, MYH14, MYH9, MYL6, MYL9, MYO1B, MYO6, MYOC, MYOF, MYT1L, NAA10, NAA15, NACA, NAE1, NAGA, NAGLU, NAP1L4, NAPA, NARS1, NASP, NAXD, NAXE, NDRG1, NDRG2, NDRG4, NDUFA10, NDUFA2, NDUFA6, NDUFS1, NDUFS2, NDUFS5, NECAP1, NECTIN1, NECTIN2, NEDD8, NEK9, NELFB, NELL2, NES, NEXN, NFIC, NHERF1, NHERF2, NHP2, NIBAN1, NIBAN2, NID1, NID2, NIF3L1, NIPSNAP3A, NIT2, NKTR, NKX2-2, NLRP1, NME2, NME3, NMRAL1, NMT1, NOLC1, NONO, NOP14, NOP2, NOP56, NPC2, NPEPPS, NPL, NPLOC4, NPM1, NPNT, NQO1, NQO2, NRAS, NRBP1, NRCAM, NRP1, NRP2, NSDHL, NSFL1C, NTAN1, NUBP1, NUCB1, NUDC, NUDCD3, NUDT1, NUDT12, NUDT14, NUDT15, NUDT16, NUDT21, NUDT5, NUDT9, NUMA1, NUP214, NUP43, NUP50, NUP88, NUP98, NUTF2, NXN, NXT2, OARD1, OAT, OCIAD2, OCLN, ODF2, OGA, OGDH, OGFR, OGN, OGT, OLA1, OLFML1, OLFML3, OPA1, OSBP, OSBPL8, OSGEP, OTUD6B, OXCT1, OXSR1, P4HB, PA2G4, PAAF1, PABPC1, PABPC4, PABPN1, PACS1, PACSIN2, PAF1, PAFAH1B1, PAICS, PAIP1, PAK2, PALLD, PALM, PALM2AKAP2, PANK4, PAPSS1, PARK7, PARP1, PARVA, PAWR, PBDC1, PCBD1, PCBP2, PCCA, PCCB, PCDH1, PCDHGC3, PCID2, PCMT1, PCNA, PCOLCE, PCP4L1, PCYT1A, PDAP1, PDCD10, PDCD4, PDCD6, PDCD7, PDE2A, PDE5A, PDHA1, PDHB, PDIA3, PDIA6, PDLIM1, PDLIM3, PDLIM5, PDS5A, PDS5B, PDXP, PDZD11, PDZK1, PEA15, PEBP1, PEBP4, PEF1, PELP1, PENK, PEPD, PEX14, PFAS, PFDN1, PFDN2, PFDN4, PFDN5, PFDN6, PFKL, PFKM, PFKP, PFN1, PFN2, PGAM1, PGAM2, PGD, PGGT1B, PGK1, PGLYRP1, PGLYRP2, PGM1, PGM2, PGM2L1, PGM3, PGM5, PGP, PGR, PGRMC1, PGRMC2, PHB2, PHF2, PHGDH, PHYHD1, PI16, PINLYP, PITPNA, PITPNB, PKD2L2, PKM, PLBD1, PLBD2, PLCD1, PLEC, PLEKHA4, PLEKHA5, PLIN3, PLS1, PLS3, PLTP, PLVAP, PLXDC2, PLXNB2, PML, PMPCA, PNN, PNP, PNPO, POLR2A, POLR2E, POLR2G, POLR2H, PON1, POR, PPA1, PPA2, PPCS, PPIA, PPIB, PPID, PPIL1, PPIL3, PPIL4, PPM1A, PPM1G, PPM1H, PPME1, PPP1CA, PPP1CB, PPP1CC, PPP1R12A, PPP1R14A, PPP1R18, PPP1R1B, PPP1R7, PPP1R8, PPP1R9B, PPP2CA, PPP2CB, PPP2R1A, PPP2R2A, PPP2R5E, PPP4C, PPP4R3B, PPP5C, PPWD1, PRDX1, PRDX2, PRDX3, PRDX4, PRDX5, PRDX6, PREB, PREP, PRKACA, PRKACB, PRKAR1A, PRKAR2A, PRKAR2B, PRKCSH, PRKG1, PRMT1, PRMT5, PROCR, PRP4K, PRPF3, PRPF38A, PRPF4, PRPF40A, PRPS1, PRPS2, PRPSAP1, PRRC1, PRXL2A, PSAP, PSAT1, PSIP1, PSMA1, PSMA2, PSMA3, PSMA4, PSMA5, PSMA6, PSMA7, PSMB1, PSMB2, PSMB3, PSMB4, PSMB5, PSMB6, PSMB7, PSMB8, PSMC2, PSMC5, PSMC6, PSMD10, PSMD11, PSMD12, PSMD13, PSMD14, PSMD2, PSMD3, PSMD5, PSMD6, PSMD8, PSME1, PSPC1, PSPH, PTBP1, PTER, PTGDS, PTGES3, PTGFRN, PTGR1, PTGS2, PTK2, PTK7, PTMA, PTMS, PTP4A2, PTPA, PTPN1, PTPN11, PTPN2, PTPN23, PTPRF, PTPRS, PTPRU, PTRHD1, PUF60, PURA, PURB, PYCARD, PYCR3, PYGB, PYGL, PYGM, PYM1, QDPR, QKI, QPRT, RAB10, RAB11B, RAB14, RAB18, RAB1A, RAB1B, RAB22A, RAB23, RAB25, RAB2A, RAB5A, RAB5B, RAB6A, RAB7A, RAB8A, RABEP1, RABEP2, RABEPK, RABGAP1, RABGGTB, RACK1, RAD21, RAD23B, RAD50, RAD54L, RAE1, RAI14, RALA, RALB, RALY, RAN, RANBP3, RANGAP1, RAP1A, RAP1B, RAP1GDS1, RARS1, RBBP4, RBBP5, RBBP7, RBM10, RBM12, RBM14, RBM17, RBM22, RBM3, RBM39, RBM4, RBM44, RBM47, RBM8A, RBX1, RCC1, RCC2, RDH13, RDX, RECK, RELA, REPS1, REV3L, REXO2, RFTN1, RFX5, RGS10, RHOA, RHOG, RIDA, RIMOC1, RNASE4, RNASET2, RNF114, RNF17, RNF213, RNF7, RNH1, RNMT, RNPEP, RNPS1, RO60, RPA2, RPE, RPL10A, RPL13A, RPL15, RPL17, RPL18A, RPL19, RPL21, RPL29, RPL30, RPL32, RPL34, RPL37A, RPL38, RPL6, RPL7A, RPL8, RPL9, RPLP0, RPLP2, RPN1, RPRD1B, RPS10, RPS11, RPS15, RPS15A, RPS16, RPS17, RPS18, RPS2, RPS21, RPS24, RPS26, RPS27A, RPS27L, RPS28, RPS3A, RPS4X, RPS6, RPS9, RRAS, RRBP1, RRM1, RRP12, RRP9, RSL1D1, RSRC2, RSU1, RTCB, RTF1, RTN4, RTRAF, RUVBL2, RWDD1, RWDD4, S100A11, S100A12, S100A13, S100A14, S100A4, S100A5, S100A8, S100B, S100G, SAA4, SACM1L, SAFB, SAP18, SAPCD2, SAR1A, SARNP, SARS1, SBDS, SCARB2, SCFD1, SCIN, SCLY, SCN4A, SCO1, SCP2, SCRIB, SCRN1, SCRN3, SCUBE2, SDC2, SDC4, SDCBP, SDE2, SDHA, SDHB, SEC13, SEC16A, SEC22B, SEC23A, SEC23B, SEC24C, SEC24D, SEC31A, SEC62, SELENBP1, SELENOP, SEMA4D, SEMA5A, SEPTIN11, SEPTIN2, SEPTIN5, SEPTIN6, SEPTIN7, SEPTIN9, SERPINB1, SERPINB12, SERPINB5, SERPINH1, SETD7, SF1, SF3A1, SF3A2, SF3A3, SF3B1, SF3B2, SF3B3, SF3B5, SFN, SFPQ, SFTPB, SGTA, SH3BGRL2, SH3BGRL3, SH3D19, SH3GLB1, SH3GLB2, SH3PXD2B, SHFL, SHMT2, SHTN1, SIN3A, SIPA1, SIRT2, SIRT3, SKIC2, SKIC3, SKIC8, SKP1, SLC11A2, SLC25A1, SLC44A2, SLC9A1, SLMAP, SLTM, SMAP1, SMARCA1, SMARCA4, SMARCA5, SMARCB1, SMARCD2, SMARCE1, SMC1A, SMC3, SMPDL3A, SMPDL3B, SMS, SMTN, SMU1, SNAP23, SND1, SNRNP40, SNRPA, SNRPA1, SNRPB, SNRPB2, SNRPC, SNRPD1, SNRPD2, SNTB2, SNU13, SNX1, SNX2, SNX3, SNX5, SNX6, SNX9, SOD1, SOD3, SORBS1, SORBS3, SORD, SP3, SPAG9, SPARCL1, SPINT1, SPON1, SPR, SPTAN1, SQOR, SQSTM1, SRA1, SRC, SRI, SRP19, SRP54, SRP72, SRP9, SRPK2, SRPRB, SRRM1, SRRM2, SRRT, SRSF1, SRSF11, SRSF2, SRSF3, SRSF4, SRSF5, SRSF6, SRSF9, SSB, SSRP1, ST13, ST14, STAB1, STAG1, STAMBP, STAT1, STAT3, STAU1, STC1, STIM1, STIP1, STMN1, STOM, STRAP, STRN, STRN3, STUB1, STX12, STX18, STX4, STX6, STX7, STXBP1, SUB1, SUCLG1, SULT1A1, SUMO1, SUMO3, SUN2, SUOX, SUPT6H, SUSD1, SVIL, SWAP70, SYCP3, SYNC, SYNE2, SYNJ2BP, SYNM, SYNPO2, SYPL1, SZRD1, TACC1, TACSTD2, TAF15, TAGLN, TAGLN2, TALDO1, TARDBP, TARS1, TATDN1, TAX1BP3, TBC1D20, TBC1D4, TBCA, TBCB, TBCD, TBL2, TCEA1, TCERG1, TCOF1, TCP1, TCP11L2, TDRD9, TECR, TERF2, TES, TEX264, TF, TFG, TFRC, TGFBR3, THNSL1, THRAP3, THUMPD1, THY1, TIAL1, TIMCC, TIMM10, TIMM9, TIMP1, TIMP2, TIPRL, TJP1, TJP2, TKT, TLN1, TLN2, TM9SF2, TMA7, TMEM87A, TMOD1, TMOD3, TMSB10, TMSB4X, TMX1, TMX3, TNC, TNFAIP8, TNPO1, TNPO3, TNS1, TNS2, TNXB, TOLLIP, TOM1, TOMM70, TOP1, TOR1AIP1, TP53BP1, TP53RK, TPD52, TPD52L1, TPD52L2, TPI1, TPM1, TPM2, TPM4, TPMT, TPP1, TPRKB, TPT1, TRA2A, TRA2B, TRAPPC3, TRAPPC8, TRIM2, TRIM25, TRIM28, TRIM33, TRIM35, TRIOBP, TRIP10, TRIP11, TRIP12, TSC22D1, TSLIG3B, TSNAX, TSSK4, TST, TSTD1, TTC1, TTC38, TTLL12, TUBB, TUBB4B, TUBB6, TUFM, TWF1, TWF2, TXN, TXNDC12, TXNDC5, TXNL1, TXNRD1, U2AF1, U2AF2, U2SURP, UAP1, UBA1, UBA2, UBA3, UBA52, UBA6, UBAC2, UBAP2L, UBE2D2, UBE2F, UBE2G1, UBE2H, UBE2K, UBE2L3, UBE2M, UBE2N, UBE2O, UBE2R2, UBE2V1, UBE2V2, UBE2Z, UBFD1, UBL5, UBL7, UBLCP1, UBR1, UBR4, UBXN11, UBXN4, UBXN6, UBXN7, UCHL1, UCHL3, UCHL5, UFD1, UFL1, UGDH, UGP2, UGT1A1, UMPS, UPF1, UPP1, UQCRB, UQCRC1, UROD, USO1, USP14, USP15, USP39, USP5, USP7, USP8, USP9X, UTRN, VAMP3, VAMP8, VAPA, VAPB, VARS1, VASN, VASP, VBP1, VCAN, VCL, VCP, VDAC2, VIM, VNN1, VPS11, VPS25, VPS35, VPS4B, VTI1B, VWF, WARS1, WASF2, WASHC2A, WASL, WBP2, WDFY1, WDR1, WDR18, WDR5, WDR77, WDR82, WFDC2, WFS1, WTAP, XDH, XPNPEP1, XPO1, XRCC1, XRCC4, XRCC5, XRCC6, XRN2, YBX3, YKT6, YLPM1, YME1L1, YTHDF3, YWHAB, YWHAE, YWHAG, YWHAZ, YY1, ZC3H13, ZC3H15, ZC3H4, ZFP91, ZFPL1, ZFR, ZNF207, ZNF326, ZNF428, ZNF706, ZPR1, ZRANB2, ZYX

Column: FSB2-39-e70951-s009.xlsx-DS5_5-Unnamed_9
Genes (189): ADAMTS1, ADAMTS4, AGRN, AHNAK, ALDOA, ALPL, ANG, ANXA1, AP3B1, APCS, APOA1, APOA4, APOO, APP, ARG1, ASAH1, ASPN, AZGP1, BGN, BTD, C1QA, C1QBP, C1R, C2, C3, C4A, C5, C6, C7, C8A, C8B, C9, CALR, CASP6, CD14, CD163, CD34, CD44, CD47, CD9, CDSN, CFAP43, CFH, CFI, CHID1, CKB, CLEC3B, COL12A1, COL18A1, COL5A1, COL6A2, COL6A3, COPA, CP, CREG1, CRYAB, CSN1S1, CSN2, CSN3, CST6, CTSB, CTSD, CTSL, CTSS, DAG1, DHRS11, DKK3, DPYSL3, EFEMP2, EMILIN1, ENPP1, ERAP1, F2, FABP5, FBLN2, FBLN5, FCGBP, FGA, FGB, FGG, FLRT2, FST, GARS1, GATD1, GLA, GLB1, GLIPR2, GNAS, GP2, GPC1, GPI, GPX3, GPX7, GRN, GSN, HDGF, HNRNPA2B1, HPX, HRG, HSPA4, HSPB6, HSPG2, IGFBP3, IGFBP5, IGFBP6, IGFBP7, IMPG2, ITIH1, KLK1, LAMA2, LAMA5, LAMB2, LAMC1, LAMP2, LGALS1, LGALS3, LGMN, LMAN2, LRG1, LTBP4, LXN, MDK, MMP2, MMRN2, MUSTN1, MYDGF, MYOC, NAGLU, NAXE, NELL2, NID1, NID2, NPC2, NPEPPS, NPNT, NUCB1, OLFML1, OLFML3, PCOLCE, PENK, PGK1, PGRMC1, PI16, PINLYP, PLBD1, PLBD2, PLTP, PON1, PPIA, PSAP, PTGDS, PYCARD, RAB5B, RAP1GDS1, RNASET2, RNH1, S100A13, S100A14, S100A8, S100B, SAA4, SCUBE2, SELENOP, SEMA4D, SERPINB1, SERPINB12, SERPINB5, SERPINH1, SF3A2, SFN, SMPDL3A, SMPDL3B, SMS, SOD3, SPARCL1, SRI, TACSTD2, TF, TFRC, TGFBR3, TIMP1, TIMP2, TNC, TPT1, TXN, VASN, VWF, WFDC2, XDH

Column: FSB2-39-e70951-s009.xlsx-DS5_6-Unnamed_4
Genes (139): ABLIM1, ACSS2, ACTBL2, ADGRA2, ADM, ADO, AHI1, ALDH3A2, ALDOB, ARG1, ARHGAP45, ARHGEF37, ARL8B, ARPP19, ATG4A, ATP1B3, BAG1, BCAS2, BOD1L1, CAP2, CCL14, CD34, CD99L2, CDH19, CDSN, CETN2, CHL1, COPG2, CSF1R, CSN1S1, CSN2, CTSB, CTSZ, CYBB, DAB2, EPN1, F13B, FAM20C, FAP, FKBP10, FKBP9, FRY, FSIP2, FTSJ3, FYB2, GARNL3, GBP6, GIPC1, GRN, GSTA2, HDGFL2, HNRNPUL1, HSCB, HSD17B13, HSPB7, HSPBP1, IFIT3, IFT81, INPP1, ISCU, ITPA, ITPKB, KMT2A, KRT6A, KRT73, KRT84, KYAT1, LEO1, LY6G6C, MAVS, MECR, MELTF, MFAP5, MFGE8, MMP2, MPP7, MTHFR, MUC13, NCAM1, NDRG4, NELL2, NLRP1, NRDC, NSDHL, OCLN, PAPSS1, PARVB, PDCD7, PFDN4, PGGT1B, PINLYP, PLEKHA4, POSTN, PRKG1, PRPF3, PRPF31, PRRC2C, PSAP, PSMB10, PTER, PTN, PTP4A2, RAD54L, RALGPS1, REEP3, RPS27L, RSRC2, SCUBE2, SERPINB13, SFN, SMAD4, SMPDL3A, SMPDL3B, SMUG1, SNRPC, STAMBP, STXBP2, SUOX, SYCE2, TAF15, TGM1, THNSL1, THTPA, TMEM167A, TMX3, TRIO, TUSC3, UFL1, UQCRQ, VAC14, VASN, VCAN, VPS26B, VTI1A, VTI1B, ZC3H13, ZFP91, ZFPL1, ZNF354A

Column: FSB2-39-e70951-s009.xlsx-DS5_6-Unnamed_6
Genes (162): ABLIM1, ACBD5, ACSS2, ACTBL2, ADGRA2, ADM, ADO, AHI1, ALDH3A2, ALDOB, ARG1, ARHGAP45, ARHGEF37, ARL8B, ARPP19, ASPA, ATG4A, ATP1B3, BABAM1, BAG1, BCAS2, BOD1L1, CAP2, CCL14, CCL8, CD34, CD99L2, CDH19, CDSN, CETN2, CHL1, COPG2, CSF1R, CSN1S1, CSN2, CTSB, CTSL, CTSZ, CYBB, CYCS, DAB2, DBI, DNPH1, EPN1, F13B, FAM20C, FAP, FDX1, FKBP10, FKBP9, FRY, FSIP2, FTSJ3, FYB2, GARNL3, GBP6, GIPC1, GRN, GSTA2, HDGFL2, HNRNPUL1, HSCB, HSD17B13, HSPB7, HSPBP1, IFIT3, IFT81, INPP1, IRAG1, ISCU, ITPA, ITPKB, KMT2A, KPLCE, KRT6A, KRT73, KRT84, KYAT1, LEO1, LY6G6C, LYZ, MAVS, MECR, MELTF, MFAP5, MFGE8, MMP2, MPP7, MT1A, MT1E, MTHFR, MUC13, MYOD1, NCAM1, NDRG4, NELL2, NLRP1, NMT1, NRDC, NSDHL, OCLN, PAPSS1, PARVB, PDCD7, PFDN4, PGGT1B, PINLYP, PLEKHA4, PLPBP, POSTN, PRKG1, PRPF3, PRPF31, PRRC2C, PSAP, PSMB10, PTER, PTN, PTP4A2, RAD54L, RALGPS1, REEP3, RPS27L, RSRC2, S100A12, SCUBE2, SERPINB13, SF3B6, SFN, SFTPB, SMAD4, SMPDL3A, SMPDL3B, SMUG1, SNRPC, STAMBP, STXBP2, SUOX, SYCE2, TAF15, TGM1, THBS1, THNSL1, THTPA, TMEM167A, TMX3, TNS1, TRIO, TUSC3, UFL1, UQCRQ, VAC14, VASN, VCAN, VPS26B, VTI1A, VTI1B, WDR44, ZC3H13, ZFP91, ZFPL1, ZNF354A

Column: FSB2-39-e70951-s009.xlsx-DS5_6-Unnamed_9
Genes (31): ADM, ARG1, CCL14, CD34, CD99L2, CDSN, CSN1S1, CSN2, CTSB, CTSL, CTSZ, FAP, GRN, HSPBP1, MELTF, MFAP5, MFGE8, MMP2, NELL2, PINLYP, POSTN, PSAP, PTN, SCUBE2, SERPINB13, SFN, SMPDL3A, SMPDL3B, THBS1, VASN, VCAN

Column: FSB2-39-e70951-s009.xlsx-DS5_7-Unnamed_4
Genes (216): ABI1, ABLIM1, ACOT9, ACOX1, ACSS2, ACTBL2, ADGRA2, ADM, ADO, ADRM1, AFAP1L2, AGRN, AHI1, ALDH18A1, ALDH3A2, ANGPTL2, ANKRD17, ARG1, ARHGAP45, ARHGEF37, ARHGEF9, ARL8B, ARPP19, ASPM, ATG16L1, ATG4A, B3GALT6, BCL2, BYSL, C8A, CACNA2D1, CADM4, CAMK2D, CAP2, CAV2, CD34, CD55, CD99L2, CDH19, CDH6, CELF2, CETN2, CHL1, CLDN4, CLMN, COL12A1, CORO2B, CPNE3, CPOX, CRTC1, CSF1R, CSN1S1, CSN2, CSTF2, CTSB, CUL3, CXCL10, CYBB, CYP27A1, DARS2, DBR1, DDX19B, DNAJB11, DOCK7, DPP3, DSG1, EIF5A, EMILIN1, EML2, EPB41L3, EPN1, ERAP1, ERC1, EVPL, F13B, FAHD2B, FAM114A2, FAM20C, FBXO17, FKBP9, FRY, FSIP2, FTSJ3, FYB2, GARNL3, GBF1, GLG1, GNAO1, GON7, GOSR2, GOT1, GRAMD4, GRN, HDDC2, HDGF, HK1, HMGN5, HNRNPUL1, HNRNPUL2, HSD17B13, HSPBP1, IFT81, INPP1, IPO4, IRF2BP2, ISCU, ITPA, ITPR1, KHK, KIF2A, KMT2A, KRT1, KRT5, KRT6A, KRT73, KRT75, KRT78, KRT84, LCTL, LHPP, LIMD1, LY6G6C, MAP1A, MAP1B, MAP4, MCCC1, MECR, MICAL3, MINAR1, MPP7, MTDH, MTHFS, MXRA7, NAGA, NAGLU, NDRG3, NDRG4, NEK9, NELL2, NLRP1, NOLC1, NUP88, OCLN, PAF1, PAICS, PARVB, PGAM2, PGD, PGGT1B, PINLYP, PLEKHA4, PLP2, PNN, POF1B, POSTN, PPIG, PPP2R2A, PRKG1, PRPF3, PRPF31, PSMB10, PTN, PTP4A1, PTP4A2, RAD50, RAD54L, RALGPS1, RBM10, RBM15, RBM47, RER1, RGS10, RPL37, RPS27L, RPS6KA5, SAMHD1, SAMM50, SBSN, SCAF8, SCFD1, SCO1, SCUBE3, SERPINA5, SERPINB13, SFN, SH3BGR, SMPDL3B, SMUG1, SRP54, STAMBP, SUOX, SVIL, TAF15, TDRD9, TLN1, TMX3, TPM1, TSG101, TUSC3, UBE2F, UBL5, UFL1, UGGT1, UPP1, UQCRQ, USP35, VAC14, VASN, VAT1L, VCAN, VPS26B, VTI1B, WDR1, ZC3H13, ZC3HAV1, ZFPL1

Column: FSB2-39-e70951-s009.xlsx-DS5_7-Unnamed_6
Genes (245): ABI1, ABLIM1, ACBD5, ACE, ACOT9, ACOX1, ACSS2, ACTBL2, ADGRA2, ADM, ADO, ADRM1, AFAP1L2, AGRN, AHI1, ALDH18A1, ALDH3A2, ANGPTL2, ANKRD17, ARG1, ARHGAP45, ARHGEF37, ARHGEF9, ARL8B, ARPP19, ASPM, ATG16L1, ATG4A, B3GALT6, BABAM1, BCL2, BYSL, C8A, CACNA2D1, CADM4, CAMK2D, CAP2, CAV2, CCL8, CD34, CD55, CD99L2, CDH19, CDH6, CELF2, CETN2, CFAP20, CHL1, CLDN4, CLMN, COL12A1, CORO2B, CPNE3, CPOX, CRPPA, CRTC1, CSF1R, CSN1S1, CSN2, CSTF2, CTSB, CUL3, CXCL10, CYBB, CYCS, CYP27A1, DARS2, DBI, DBR1, DDX19B, DNAJB11, DOCK7, DPP3, DSG1, EIF5A, EMILIN1, EML2, EPB41L3, EPN1, ERAP1, ERC1, EVPL, F13A1, F13B, FAHD2B, FAM114A2, FAM20C, FBXO17, FKBP9, FRY, FSIP2, FTSJ3, FYB2, GARNL3, GBF1, GDI1, GLG1, GNAO1, GON7, GOSR2, GOT1, GRAMD4, GRN, H2AC18, H2AC21, HDDC2, HDGF, HK1, HMGN5, HNRNPUL1, HNRNPUL2, HSD17B13, HSPBP1, IFT81, INPP1, IPO4, IRF2BP2, ISCU, ITPA, ITPR1, KHK, KIF2A, KMT2A, KRT1, KRT5, KRT6A, KRT73, KRT75, KRT78, KRT84, LCTL, LHPP, LIMD1, LY6G6C, MAP1A, MAP1B, MAP4, MAPDA, MCCC1, MECR, MICAL3, MINAR1, MPP7, MT-CO2, MTDH, MTHFS, MXRA7, NAGA, NAGLU, NAPA, NDRG3, NDRG4, NEK9, NELL2, NLRP1, NOLC1, NUP88, OCLN, PAF1, PAICS, PALM2AKAP2, PARVB, PGAM2, PGD, PGGT1B, PINLYP, PLA2G4A, PLEKHA4, PLP2, PLPBP, PNN, POF1B, POSTN, PPIG, PPP2R2A, PRKG1, PRPF3, PRPF31, PSMB10, PTGS2, PTN, PTP4A1, PTP4A2, PYCARD, RAD50, RAD54L, RAE1, RALGPS1, RBM10, RBM15, RBM47, RER1, RGS10, RPL37, RPS27L, RPS6KA5, S100A12, SAMHD1, SAMM50, SBSN, SCAF8, SCFD1, SCO1, SCUBE3, SERPINA5, SERPINB13, SFN, SFTPB, SH3BGR, SMPDL3B, SMUG1, SRP54, STAMBP, SUOX, SVIL, TAF15, TCP1, TDRD9, THBS1, TLN1, TMX3, TNS1, TPM1, TRMT5, TSG101, TUSC3, UBE2F, UBL5, UFL1, UGGT1, UPP1, UQCRQ, USP35, VAC14, VAMP3, VASN, VAT1L, VCAN, VPS26B, VTI1B, WDR1, WDR44, ZC3H13, ZC3HAV1, ZFPL1

Column: FSB2-39-e70951-s009.xlsx-DS5_7-Unnamed_9
Genes (32): ADM, AGRN, ANGPTL2, ARG1, C8A, CD34, CD99L2, COL12A1, CSN1S1, CSN2, CTSB, CXCL10, EMILIN1, ERAP1, GRN, HDGF, HSPBP1, NAGLU, NELL2, PINLYP, POSTN, PTN, PYCARD, SBSN, SCUBE3, SERPINA5, SERPINB13, SFN, SMPDL3B, THBS1, VASN, VCAN

Column: FSB2-39-e70951-s009.xlsx-DS5_8-Unnamed_4
Genes (249): AAK1, ABCB9, ABR, ACBD3, ACHE, ACP1, ACSF2, ADGRL4, AGAP1, AGL, AIDA, AKR1A1, AKR7A2, ALDH1L1, ALPL, AMACR, AP1M1, AP1S1, APMAP, ARF4, ARFGAP3, ARHGEF1, ARPC3, ASPM, ATL3, AXL, BCAM, BORCS6, BUB3, BZW1, CA8, CAPNS1, CAVIN2, CBFB, CCT8, CD47, CD9, CDC37, CFL2, CHORDC1, CLIC6, CMAS, COL14A1, COPS2, COPS5, COPS6, CPSF6, CPT2, CSTF1, CSTF3, CUL5, CXADR, CYBB, DAB2, DAP, DAZAP1, DCPH1, DDI2, DDX31, DFFA, DNAJA2, DPY30, DSTN, EIF2B2, EIF2S3, EIF4E, EIF4G1, EIF5, EIPR1, ELOB, ENOSF1, ESYT2, FAM151B, FARSB, FER, FKBP4, FLNB, FN3KRP, FNDC1, FRY, FTL, GAK, GART, GCN1, GFRA2, GGCT, GLUL, GNAQ, GNPDA2, GOLM2, GORAB, GSTT1, GTF2F2, H1-3, H1-4, HADH, HCFC1, HDGFL3, HEXIM1, HGS, HK1, HMBS, HP, HTRA1, IDE, IGFBP4, ILF3, JCHAIN, KIF5B, LAMA2, LAMA4, LAMB2, LBP, LLGL1, LSM4, MAP4, MATN2, MMP2, MPP7, MPPED2, MPRIP, MTA2, MTAP, MTHFD1, MUC13, MVP, MYBBP1A, MYL6, NAGA, NANS, NAP1L4, NDUFA2, NDUFB7, NDUFS6, NDUFS8, NDUFV1, NIF3L1, NQO2, NRAS, NTAN1, NUDT5, PAIP1, PAK2, PAPLN, PARK7, PCMT1, PDHA1, PENK, PFAS, PFKP, PGP, PGRMC2, PKD2L2, PKM, PNPO, POLR2C, PON1, PPCS, PPM1A, PPP5C, PRKAR1A, PRKG1, PRODH, PRPSAP1, PRRC1, PSMC4, PSMC6, PSMD11, PTGFRN, PTGR2, PTPRD, QPRT, RAB18, RAB6A, RAB7A, RABIF, RALY, RANBP1, RANGAP1, RNASET2, RPL11, RPL14, RPL21, RPL34, RPS15A, RPS4X, S100A8, S100B, SAMM50, SART1, SCLY, SEC16A, SEC31A, SF3A1, SFPQ, SH3PXD2B, SKIC3, SMARCE1, SMS, SNRNP200, SNRPB, SNRPE, SNX1, SNX3, SORD, SRI, SRRM2, SRSF11, SRSF4, SRSF5, SSB, STAMBP, STAU1, STK38L, STOM, STXBP2, SUB1, SUGT1, SUN2, SUSD1, SYNE1, TBCC, TCEA1, TCOF1, THBS1, THBS2, THRAP3, THYN1, TKFC, TKT, TLN2, TMED7, TNS2, TOMM20, TP53BP1, TPM1, TTC38, TXNDC12, UBA6, UBXN7, UPF1, UQCRB, UTRN, VDAC2, YTHDC1, YTHDF3, ZC3H15, ZC3HAV1, ZNF207

Column: FSB2-39-e70951-s009.xlsx-DS5_8-Unnamed_6
Genes (292): AAK1, ABCB9, ABR, ACBD3, ACE, ACHE, ACP1, ACSF2, ADGRL4, ADPRS, AGAP1, AGL, AGO2, AIDA, AKR1A1, AKR7A2, ALDH1L1, ALPL, ALYREF, AMACR, AP1M1, AP1S1, APMAP, ARF4, ARFGAP3, ARHGDIB, ARHGEF1, ARPC3, ASPM, ATL3, ATP6V1E1, AXL, BCAM, BORCS6, BUB3, BZW1, CA8, CAPNS1, CAVIN2, CAVIN3, CBFB, CCT8, CD47, CD9, CDC37, CFL2, CHCHD4, CHORDC1, CLIC6, CMAS, COL14A1, COPS2, COPS3, COPS5, COPS6, CPSF6, CPT2, CSN3, CSTF1, CSTF3, CTSA, CUL5, CXADR, CYBB, DAB2, DAP, DAZAP1, DCPH1, DDI2, DDX31, DFFA, DNAJA2, DPP4, DPY30, DSTN, EIF2B2, EIF2S3, EIF3A, EIF3F, EIF3I, EIF3K, EIF4E, EIF4G1, EIF5, EIPR1, ELOB, ENOSF1, ERP27, ESYT2, F13A1, FAM151B, FARSB, FER, FKBP4, FLNB, FN3KRP, FNDC1, FRY, FTL, GAK, GAPDH, GARS1, GART, GCN1, GFRA2, GGCT, GLUL, GNAQ, GNPDA2, GOLM2, GORAB, GSTT1, GTF2F2, H1-3, H1-4, HADH, HCFC1, HDGFL3, HEXIM1, HGS, HK1, HMBS, HP, HTRA1, IDE, IGFBP4, ILF3, IMPA1, JCHAIN, KIF5B, KLK1, KPLCE, LAMA2, LAMA4, LAMB2, LBP, LLGL1, LSM4, MAP4, MATN2, MMP2, MPP7, MPPED2, MPRIP, MT-CO2, MT1A, MTA2, MTAP, MTHFD1, MUC13, MVP, MYBBP1A, MYL6, NAGA, NANS, NAP1L4, NDUFA2, NDUFB7, NDUFS6, NDUFS8, NDUFV1, NIF3L1, NQO2, NRAS, NTAN1, NUDT5, PABPN1, PAIP1, PAK2, PALM2AKAP2, PAPLN, PARK7, PCMT1, PDHA1, PDHX, PDX1, PDZK1, PENK, PFAS, PFKP, PGP, PGRMC2, PKD2L2, PKM, PLAC8, PNPO, POLR2C, PON1, PPCS, PPM1A, PPP5C, PRKAR1A, PRKG1, PRMT1, PRODH, PRP4K, PRPSAP1, PRRC1, PSMC4, PSMC6, PSMD11, PTGFRN, PTGR2, PTPRD, QPRT, RAB18, RAB6A, RAB7A, RABIF, RALY, RANBP1, RANGAP1, RNASET2, RPL11, RPL14, RPL21, RPL34, RPS15A, RPS4X, S100A4, S100A8, S100B, SAMM50, SART1, SAT2, SCLY, SEC13, SEC16A, SEC31A, SF3A1, SFPQ, SH3PXD2B, SKIC3, SMARCE1, SMS, SNRNP200, SNRPB, SNRPE, SNX1, SNX3, SORD, SPC24, SRI, SRRM2, SRSF11, SRSF4, SRSF5, SSB, STAMBP, STAU1, STC1, STK38L, STOM, STXBP2, SUB1, SUGT1, SUN2, SUSD1, SYNE1, TBCC, TCEA1, TCOF1, TGFBI, THBS1, THBS2, THRAP3, THYN1, TKFC, TKT, TLN2, TMED7, TNS2, TOMM20, TP53BP1, TPM1, TTC38, TXNDC12, UBA2, UBA6, UBE2G2, UBE2M, UBXN7, UPF1, UQCRB, UTRN, VCAN, VDAC2, YTHDC1, YTHDF3, ZC3H15, ZC3HAV1, ZNF207

Column: FSB2-39-e70951-s009.xlsx-DS5_8-Unnamed_9
Genes (30): ACHE, ALPL, CD47, CD9, COL14A1, CSN3, FAM151B, GARS1, HP, HTRA1, IDE, IGFBP4, KLK1, LAMA2, LAMA4, LAMB2, LBP, MATN2, MMP2, PAPLN, PENK, PON1, RNASET2, S100A8, S100B, SMS, SORD, SRI, THBS1, THBS2

Column: FSB2-39-e70951-s009.xlsx-DS5_9-Unnamed_4
Genes (394): A2M, ABHD10, ABI3BP, ACTN4, ACTR1A, ADAM12, ADAMDEC1, ADAMTSL4, ADAR, ADGRE5, ADM, AKAP8L, AKT2, AMDHD2, ANK2, ANK3, APPL2, ARIH1, ARL1, ARSB, ASF1A, ATOX1, ATP2B4, ATP6V1A, AXL, BAG1, BAIAP2, BBS9, BCAS2, BLOC1S2, BMP1, BOD1L1, BORCS5, BPHL, BRD4, BTF3L4, C6, CAB39L, CALB1, CALML5, CAMK2B, CAND1, CAPN5, CASP3, CCDC110, CCDC171, CCDC22, CCDC25, CCL14, CD14, CD276, CD58, CD74, CD93, CDC42BPB, CDKN2AIP, CDR2L, CEACAM1, CHMP2A, CHMP4A, CLIP2, CNOT10, CNST, COL11A1, COL5A3, COLEC11, COMMD2, COPG2, COPZ2, CPN1, CRIPT, CRYM, CSAD, CSK, CTBP1, CTBP2, CTNNBL1, CTSL, CTSZ, CUL1, DAB2, DCAF8, DDX17, DDX3X, DDX41, DENND4C, DHX16, DHX30, DHX36, DLAT, DNAJB2, DNMT3A, DOCK9, DPP9, DUSP28, DUT, DYM, DYNC1LI1, EFEMP2, EFNB2, EGFR, EIF2B1, EIF2B5, ELOA, EMILIN3, ENPP1, ENPP2, ENPP4, ENY2, ERAP2, ERCC5, EVL, EXOC8, EXOSC7, EXOSC9, F13B, F7, FAM107B, FAM50A, FAP, FBN1, FGD1, FGL2, FHL2, FKBP10, FLT4, FN1, FOLR1, FTSJ3, FUBP3, FXR1, FYCO1, GABPB1, GALK2, GALT, GAMT, GBP1, GBP6, GCC2, GCLM, GCN1, GGA1, GGA2, GGH, GIT2, GJA1, GLYR1, GMFG, GNAI1, GNAI2, GOLGA2, GOLM1, GOSR1, GSKIP, GSN, GSTA1, HBB, HDAC7, HDGFL2, HEBP2, HEXA, HMGCL, HNRNPR, HOOK3, HS1BP3, HSBP1, HSCB, HSD17B11, HSPE1, HSPG2, ICAM1, ICOSLG, IDE, IFIT5, ILKAP, IQGAP1, ITGB1, ITIH3, ITPKA, ITPKB, KARS1, KDM1A, KPNA3, KYAT1, LAMB1, LAMTOR4, LGALSL, LRRK1, LUC7L, LYAR, LYPLAL1, MACF1, MAD1L1, MAGED2, MAN2A1, MANBA, MAPRE3, MAVS, MBNL1, MCFD2, MCU, MDH1, MDH2, MELTF, MEPCE, MFAP5, MGAT2, MME, MMP2, MPHOSPH10, MSH6, MTX1, MX1, MYH14, MYLK, MYO1D, MYT1L, NCAM1, NCBP1, NDUFV2, NECTIN1, NELFB, NEO1, NHLRC3, NKTR, NLE1, NME3, NOP14, NOTCH2, NOTCH3, NPNT, NSUN2, NT5C2, NUCB2, NUDCD1, NUDCD2, NUDT12, NUDT16, NUMA1, NUP50, NUP62, NXN, OAF, OSGEP, OSTF1, PAPLN, PAPSS1, PCDH12, PCDH18, PCDHGC3, PDE12, PDLIM1, PELP1, PEX14, PFDN4, PFDN5, PFKFB2, PIP4P1, PITRM1, PLCG1, PLEKHO2, PLVAP, POLR2A, POLR2D, POLR2F, PPFIA1, PPM1B, PPP1CC, PPP1R18, PPP1R1B, PPP1R9B, PPP2R5A, PPP2R5E, PPP4C, PRCP, PRPS2, PRSS8, PSMA6, PSMA7, PSMC6, PSMD10, PSMD8, PSMG1, PTPRK, PTX3, PYGL, RAB21, RAB5A, RAB8A, RABGAP1, RANBP2, RAP1A, RAP2C, RAVER1, RCOR1, REEP3, RHOG, ROBO1, RP2, RPA2, RPS2, RPS28, RPSA, RRAS, RRP12, RSRC2, RWDD1, S100A8, SCARA5, SDHD, SEPTIN10, SERPINA10, SERPINA11, SF3B5, SFPQ, SHBG, SIPA1, SIRT2, SLC25A10, SLC3A2, SLC44A1, SMAD4, SMARCC1, SNAP23, SNX5, SORD, SP3, SPARC, SPCS2, SPTBN2, SRC, SRP72, SSC5D, SSH3, SSU72, STAB1, STAG1, STAT3, STK38L, STRN, STT3A, STX12, STX18, STXBP2, SUCLA2, SUPT6H, SYCE2, TACC1, TAGLN2, TARS3, TBC1D13, TBC1D4, TBL2, TEX264, TGFB1I1, TGM1, TGM2, THTPA, TMEM167A, TNPO3, TOMM20, TOPAZ1, TPD52L1, TRAPPC8, TRIM2, TRIM32, TRIO, TRIP11, TSNAX, TTC19, TUSC3, TXNRD1, UBE2A, UBE2O, UBL7, UBLCP1, UBR4, UBXN11, UMPS, UNC45A, USP47, USP9X, VAMP8, VASP, VNN1, VPS26C, VTI1A, WDR12, WTAP, XPO7, YKT6, YTHDC1, ZFP91, ZRANB2
